Paper: PMC3957079
Source: Rummagene, which extracts columns of genes from supplementary tables. Genes are given as human symbols even where the study used another organism, and not in the table's order.

Column: ijbsv10p0236s2.xlsx-S1-Unnamed_4
Caption: within the autosomal DSRs and 15 genes were included in the chromosome X DSRs (**Additional File 2**)  Table S1-S4  Click here for additional data file
Genes (161): ACBD5, ACBD7, ACO2, ADAM28, ADAM7, ADAMDEC1, ADH4, ADH5, ADSL, AP3B2, ARHGAP6, ASB4, BAIAP2L2, BCOR, BEND2, BLM, C22orf23, CA6, CASD1, CASZ1, CBLL1, CCKAR, CCM2, CDH8, CDKL5, CDS1, CFAP100, CHADL, CLSTN1, COL1A2, CORT, CPEB1, CSDC2, CSNK1E, DDX53, DDX56, DESI1, DFFA, DNAJB7, DNAJC11, EIF4E, ENO1, EP300, ESPN, ETS1, FASTKD4, FES, FSD2, FURIN, GJA1, H2AZ2, HDAC9, HDDC3, HOMER2, HYDIN, IL34, INSIG2, IQGAP1, KIF1B, KLHL21, L3MBTL2, MAFF, MAN2A2, MCHR1, MDFIC, METAP1, MICALL1, MRTFA, MSL3, MTSS2, MYO1G, NACAD, NAGA, NDRG3, NDUFA6, NDUFAB1, NEFL, NEFM, NMNAT1, NOCT, OGDH, PARK7, PDE8A, PEG10, PEX14, PGD, PHETA2, PHEX, PHF13, PICK1, PIK3CD, PLA2G6, PLEKHG5, PMM1, POLR2F, POLR3H, PON1, PON2, PON3, PPEF1, PPIA, PPP1R9A, PRPS1, PTCHD1, PTMA, PURB, RAMP3, RANGAP1, RAP1GDS1, RBP7, RBPJ, RCCD1, RERE, RPL17, RPL31, RPL34, RPL9, RPLP1, RPS17, RS1, SCML2, SF3B3, SGCE, SGSM3, SLC16A8, SLC25A17, SLC25A33, SLC2A7, SLC41A3, SLC45A1, SMDT1, SNU13, SNX13, SOX10, SRSF3, ST13, ST7, STPG2, TBC1D19, THAP3, TIGD1, TMED4, TMEM184B, TMEM201, TNFRSF25, TNFRSF9, TNRC6B, TSPAN5, UBE4B, UNC45A, UROC1, VAC14, WBP2NL, WDFY3, WHAMM, XPNPEP3, XRCC6, ZBTB48, ZFPM2, ZMIZ2, ZXDC

Column: ijbsv10p0236.nxml--Candidate_genes
Caption: As shown in Table **2**  Differentially selected regions between high and low estimated breeding value populationsTMEM184BTNFRSF9, CA6CCDC37TBC1D19ADH4WDFY3LOC100738652HDAC9MDFICBCOR
Genes (8): ADH4, BCOR, CFAP100, HDAC9, MDFIC, TBC1D19, TMEM184B, WDFY3
